Gene lists read by software from the paper's tables and supplementary files (Rummagene). Names were converted to human gene symbols, whatever the organism studied; row order is not kept.

Genes (325): ACADM, ACAP2, ACKR2, ACSL3, ADK, ADSL, AGPAT5, AK4, AKAP12, AKAP13, AKR7A2, AKT1S1, ALDH1A2, ANLN, ANO6, ANXA1, APEX1, APLP2, ARGLU1, ARHGEF6, ARID5B, ARMCX2, ASH2L, ATL3, ATOX1, ATP5MGL, ATP6V0A2, ATP6V0B, ATP6V0D1, ATRAID, AZIN1, BACH2, BCCIP, BCL10, BCL2L10, BCL7A, BIN2, BNIP3L, BRK1, BTF3, BZW1, CA9, CAPN3, CASP5, CAV1, CBFB, CCNL1, CCR7, CCT5, CD63, CDC5L, CDH10, CDH2, CDKN1A, CDYL, CEACAM1, CGA, CHCHD1, CHCHD2, CHN1, CKS1B, CLIC4, CNTNAP2, COX6B1, COX8A, CPT1A, CREB3L2, CTSB, CX3CR1, CXCL12, CYC1, CYP19A1, CYP51A1, CYP7B1, DAD1, DCAF13, DCK, DHRS11, DIP2C, DIPK1A, DMD, DNMBP, DSG2, DUSP1, DUSP12, DUSP22, EDN2, EDNRB, EIF1B, EIF3H, EIF4A1, EIF5, ELMO1, ELOC, EMP1, ENC1, ENO1, EPB41L3, EPS15, EXOC2, FAIM, FAM114A1, FBXW11, FCER2, FCRL2, FGG, FGL2, FHL1, FLNB, FNBP4, FOS, FOXO1, FRY, FYN, FZD1, GABARAP, GGH, GHITM, GIMAP6, GLO1, GLRX, GNG12, GOLGA8N, GOLT1B, GON7, GPR18, GRB2, GSDME, GSTA4, GTF2H2, H3C4, H4C2, H4C3, HEATR1, HIBADH, HLA-DQA1, HMGB2, HMMR, HOMER3, HSPA8, ID2, IDE, IDS, IER3, IFI44L, IFITM2, IFRD1, IGFBP1, IGSF3, IL33R, IRF4, ITGAV, JADE3, JUNB, KANK2, KIAA0040, KIF11, KIFBP, KIT, KLF10, KLF4, KLK2, KLRK1, L1CAM, LAMTOR5, LAPTM4A, LFNG, LHFPL2, LIPA, LPL, LRPAP1, LRRC2, LUM, MAGEA6, MAL, MAP4K3, MAPRE1, MARCKS, MDH1, MDM2, METTL13, MFAP1, MITF, MMADHC, MMGT1, MMP2, MNDA, MRPL15, MRPL37, MRPS22, MS4A6A, MSL1, MYB, MYBL2, NCOA4, NDUFAB1, NDUFB11, NDUFB3, NHP2, NME2, NPC2, NSF, NTF4, OAS1, OAS2, OLIG2, PAICS, PAPPA, PAXX, PCDH9, PCID2, PDE5A, PDGFRA, PEG10, PFKM, PFN1, PIM1, PLAAT3, PMAIP1, PMM1, PMP22, PNISR, PNMA2, POLR3K, PPP1R3C, PPP1R8, PPP2CB, PPP2R5C, PRDX5, PRKAR1A, PRKCA, PRNP, PTPRZ1, RAB1A, RABAC1, RAN, RBM4, RCBTB2, REST, RGPD1, RGS2, RNASE4, RPL10A, RPL35A, RPS10, RRAGA, RRBP1, S100A10, SAT1, SCD, SDCBP, SDHD, SECISBP2, SELENOP, SEPTIN10, SERINC1, SERINC5, SERPINA3, SET, SETX, SFPQ, SGCE, SHB, SIAH1, SIT1, SKP1, SLC23A2, SLC25A17, SLC25A33, SLC30A6, SLC38A9, SLC39A14, SMARCA1, SMDT1, SMIM12, SORL1, SOWAHC, SPA17, SPARC, SPCS1, SRI, SRSF7, ST6GAL1, ST6GALNAC4, STK24, SUGP2, SULT1A2, TBC1D1, TCEAL9, TCF7, TCOF1, TGFBR2, TIMM10, TLR7, TMBIM4, TMCO1, TMEM140, TMEM248, TMEM258, TMEM50B, TMEM9B, TOB2, TOP1, TP53I3, TRRAP, TUBA1A, TUBA3C, TUBA4A, TUBB3, TXNRD1, UBE2D2, UBL5, VBP1, VCAN, VDAC1, VKORC1, VMA12, WEE1, WNT2, WSB2, XRCC5, YWHAQ, ZBTB20, ZFP64, ZNHIT3
Column: 12672_2025_3778_MOESM1_ESM.xlsx-329个BMRGs-ABCA6

Genes (1458): A1BG, AASS, ABCB1, ABCD1, ABHD11, ABHD12B, ABHD17B, ABI2, ABL2, ABTB3, ACKR4, ACMSD, ACO2, ACOT7, ACOT9, ACRBP, ACTA1, ACTB, ACTN4, ACTR1A, ADAM15, ADAM20, ADAP1, ADAP2, ADGRA3, ADI1, ADISSP, ADO, ADPRH, ADPRM, ADRB1, ADRM1, AEBP1, AFF4, AGBL3, AGBL4, AGO3, AGPAT3, AGT, AGTRAP, AHCTF1, AHSA1, AIFM3, AIMP2, AJUBA, AK2, AK9, AKAP1, AKAP5, AKAP9, AKIRIN2, AKR7A2, ALDH3B1, ALDH4A1, ALDOA, ALG1, ALG10B, ALG9, ALKBH5, ALMS1, ALOX5AP, ALX4, AMBP, AMZ1, ANAPC11, ANGPTL1, ANGPTL3, ANGPTL7, ANKAR, ANKHD1, ANKRD36, ANKRD36C, ANKRD49, ANXA2, AP1M1, AP2M1, AP2S1, AP3M2, APEX2, APH1A, APOA2, APPL2, AR, ARF1, ARF3, ARF5, ARF6, ARFGEF1, ARHGAP1, ARHGAP5, ARHGDIA, ARHGEF10L, ARID1B, ARL17A, ARL5B, ARL8A, ARPC1B, ARPC2, ASB2, ASH1L, ASL, ATAD2B, ATAD5, ATF5, ATG2B, ATG3, ATOSA, ATP10B, ATP13A1, ATP5F1B, ATP5F1C, ATP5F1D, ATP5F1E, ATP5MC1, ATP5MC3, ATP5ME, ATP5MJ, ATP5PB, ATP5PD, ATP5PF, ATP6AP2, ATP6V0A2, ATP6V0B, ATP6V0C, ATP6V0D1, ATP6V0E1, ATP6V1B1, ATP6V1E1, ATP6V1F, ATP8A1, ATR, ATRAID, ATRX, ATXN7, AUH, AURKAIP1, AUTS2, B4GALT6, BAD, BAG1, BAK1, BANF1, BARHL1, BASP1, BATF, BCAR3, BCAS4, BCKDHB, BCKDK, BCL11A, BCL2, BCL2L11, BCL2L12, BCL7B, BDP1, BICD1, BID, BKGD, BLOC1S1, BPTF, BRAF, BRWD3, BST2, C11orf24, C12orf42, C14orf119, C17orf75, C19orf53, C1GALT1C1, C1QTNF3, C1orf162, C1orf21, C2CD2L, CACNA2D3, CALM2, CAMK4, CAP1, CAPN2, CAPNS1, CAPS2, CAPZB, CARF, CASD1, CASP9, CATSPER1, CATSPER2, CBLB, CBR1, CCDC124, CCDC14, CCDC146, CCDC171, CCDC22, CCDC38, CCDC51, CCDC66, CCDC81, CCDC82, CCDC83, CCDC88B, CCND2, CCND3, CCNG2, CCNJ, CCNJL, CCNT2, CCR1, CCT5, CD151, CD160, CD180, CD1D, CD276, CD300C, CD300LB, CD33, CD4, CD63, CD86, CD93, CDA, CDC37, CDC42, CDC42EP3, CDC42SE2, CDH12, CDHR5, CDK17, CDK2AP2, CDK5, CDKAL1, CEBPB, CEMIP, CENPB, CENPC, CEP120, CEP135, CEP170, CEP57, CEP68, CERS6, CFL1, CFP, CHCHD1, CHCHD2, CHCHD4, CHD1, CHD2, CHD6, CHD9, CHLSN, CHMP2A, CHMP4B, CHRNB2, CHST12, CIAO2A, CIAO2B, CIB1, CIMAP1C, CINP, CIROZ, CKMT2, CLK4, CLMP, CLPP, CLPTM1, CLRN1, CLRN3, CLTA, CLTB, CLTCL1, CNDP1, CNIH4, CNOT6L, CNPY3, CNTN2, CNTN6, COA3, COA6, COL9A3, COLGALT1, COMMD9, COMTD1, COPE, COPS6, COPS7A, COPS9, CORO7-PAM16, COTL1, COX14, COX5A, COX5B, COX6A1, COX6B1, COX7A2, COX7B, COX8A, CPLX2, CPM, CPNE6, CPQ, CPSF6, CPT2, CRAMP1, CREBRF, CREBZF, CRIM1, CSRP1, CST3, CSTA, CSTB, CTPS2, CTSA, CTSD, CTSH, CTSV, CTSZ, CUBN, CUEDC2, CUTA, CXCR2, CYB561D2, CYB5R3, CYBA, CYC1, CYP3A4, CYP3A43, CYP3A5, CYP3A7, CYP4F2, DAD1, DAP, DCAF16, DCAF8, DCBLD2, DCPS, DCTN3, DCTPP1, DCUN1D2, DCXR, DDA1, DDHD1, DDHD2, DDT, DDX28, DDX39A, DDX49, DEDD2, DEGS1, DENND4C, DENND6A, DESI1, DGAT2L6, DGUOK, DHCR24, DHDH, DHRSX, DHX36, DLEU7, DLG1, DLG2, DMAC2L, DMTF1, DMXL1, DNAJB12, DNAJB14, DNAJB6, DNAJB7, DNAJC18, DNAJC5, DNAJC8, DNAL1, DNASE1L1, DNHD1, DNMT3A, DNPH1, DNTTIP1, DOK2, DOLK, DPM3, DPP7, DPP9, DPY19L4, DRC10, DSC1, DSE, DTD1, DUS2, DUSP16, DUSP23, DYNLL1, DYNLRB1, DYRK2, DYSF, EBP, ECE2, ECH1, ECHS1, ECI1, EDF1, EEF2KMT, EEFSEC, EFCAB13, EFHC1, EFHD2, EHD4, EI24, EIF3I, EIF4A3, EIF4E2, EIF4G1, EIF5A, ELF2, ELK4, ELOB, ELOF1, ELOVL1, EMC6, EMC7, EMC8, EMP3, ENDOG, ENO1, EPC1, ERCC6L2, ERICH1, ERO1B, ESR2, ESRRA, ETFA, ETFB, ETFBKMT, ETV6, EXOSC4, F10, F12, F2RL1, F2RL2, FABP3, FAM120A, FAM135A, FAM153A, FAM162A, FAM184B, FAM217A, FAM227B, FAM32A, FAM50A, FAM76B, FBP1, FBXL12, FBXL20, FBXO11, FBXO3, FBXO32, FBXO6, FBXW12, FBXW5, FCER1G, FCHSD2, FDPS, FER, FGFR2, FGL2, FGR, FH, FHIP2A, FIBP, FKBP1A, FLII, FLOT2, FLVCR2, FMR1, FNBP1L, FNBP4, FNDC3A, FNDC9, FOXE1, FOXP1, FRAT1, FRAT2, FRMD7, FRYL, FTH1, FTL, FTSJ1, FUCA2, G2E3, G6PD, GABPB1, GADD45GIP1, GALK1, GALNT17, GALNT6, GAPDH, GARIN2, GATAD2B, GBA1, GBP6, GCC2, GCM2, GGT1, GGT6, GKAP1, GLB1, GLIPR1L1, GLS, GLTP, GMIP, GNAI2, GNB2, GNG5, GNRHR, GNS, GOT1, GPALPP1, GPBAR1, GPHRA, GPR108, GPR137C, GPR173, GPR75-ASB3, GPSM2, GPX2, GPX4, GRIA4, GRN, GRPEL1, GSG1, GSK3A, GSTO1, GSTP1, GUSB, GYS1, H2AZ1, H3-3A, HACE1, HBP1, HCCS, HCFC1R1, HCK, HCLS1, HCST, HDDC2, HECTD3, HIGD2A, HINT2, HK3, HM13, HMBOX1, HMOX1, HNRNPA3, HNRNPF, HPD, HPS1, HPS4, HPS6, HS1BP3, HSD17B1, HSD17B10, HSPA5, HSPBP1, HYAL3, ICMT, IDH1, IDH3G, IFI27L2, IFNGR1, IFNGR2, IFNL2, IKZF2, IL1RN, IL5, ILK, IMP3, IMPDH1, INO80D, INPP1, INPP4B, IPO13, IQGAP2, IRAK1, IRAK1BP1, IRF5, ISG20L2, ISM1, ISOC2, ITGA4, ITGAM, ITGAV, ITGAX, ITGB1BP1, ITGB2, ITGB8, ITPA, ITPK1, ITPR2, JDP2, JOSD2, JTB, KANSL1, KANSL1L, KAT6B, KAT7, KCNE1, KCNIP4, KCNK12, KCNK16, KCNQ1, KCTD4, KDELR1, KDM3A, KIAA0930, KIAA1328, KIAA2013, KIF27, KIZ, KLF4, KLHDC2, KLHL24, KLHL30, KMT2A, KMT2E, KMT5B, KRABD2, KRT10, KRT71, KRTCAP2, KXD1, LAMP1, LAMTOR2, LAMTOR5, LDLR, LDLRAD3, LEP, LGALS1, LGALS12, LGALS2, LHX4, LILRA1, LILRB2, LIMK1, LIPA, LMAN2, LMNA, LPCAT1, LPCAT3, LRCH1, LRCH3, LRG1, LRP12, LRP6, LRPAP1, LRRC20, LRRC28, LRRC37B, LRRC39, LRRC59, LRRC9, LRRTM2, LSM1, LSM10, LSM4, LTAP1, LTBP3, LTBR, LY86, LYAR, LYPLA2, LYSMD4, MAB21L2, MACF1, MAD2L1BP, MAN1A1, MAN2B1, MANF, MAP1A, MAP3K6, MAP4K3, MAP4K5, MAPK8, MAPKAPK5, MARVELD1, MASP2, MAST4, MATR3, MBNL3, MBOAT4, MBTD1, MCF2L, MCOLN1, MDH1, MDH2, MDK, MEA1, MED13L, MED18, MEF2A, MEFV, MEMO1, METTL24, METTL25B, MFNG, MFSD8, MGAT1, MGST2, MIB1, MICOS10, MICOS13, MIEN1, MIER2, MIER3, MIIP, MKLN1, MLX, MLYCD, MMP7, MON1A, MON2, MOSPD3, MPDU1, MPP7, MPRIP, MPV17L, MRE11, MRGBP, MRM2, MRPL11, MRPL13, MRPL14, MRPL17, MRPL18, MRPL24, MRPL28, MRPL34, MRPL36, MRPL37, MRPL4, MRPL40, MRPL44, MRPL51, MRPL54, MRPL58, MRPS12, MRPS15, MRPS18A, MRPS34, MRPS5, MS4A14, MS4A6A, MSI2, MSRB2, MTF2, MTLN, MTMR7, MTX1, MUL1, MVK, MX2, MYADM, MYBL2, MYBPH, MYDGF, MYH9, MYL12A, MYL6, MYO1F, MYO1G, MYO7A, MYO9A, MYOF, MYOZ3, MZT2B, N4BP2, NAA16, NAA25, NAA38, NAAA, NAB1, NABP2, NACC1, NADK, NAGPA, NAIF1, NAPB, NAXE, NCEH1, NCF1, NCF2, NCF4, NDUFA1, NDUFA12, NDUFA13, NDUFA2, NDUFA6, NDUFA8, NDUFAB1, NDUFAF6, NDUFB10, NDUFB2, NDUFB3, NDUFB7, NDUFB9, NDUFC1, NDUFS2, NDUFS5, NDUFS6, NDUFS8, NDUFV3, NEB, NECAP2, NEDD4, NEDD8, NENF, NFAT5, NFKBIB, NGLY1, NINJ2, NIPA2, NIPAL4, NKTR, NLRP12, NMNAT1, NMT2, NOMO1, NOP10, NPC2, NR1H2, NR2C2, NRIP2, NSDHL, NSMAF, NSMCE3, NSUN5, NTMT1, NUBP1, NUDC, NUDT13, NUDT16L1, NUP37, NUTF2, OAZ1, OCEL1, ODF2L, OGDH, OGFR, OMG, OPA3, OPRL1, OR13C9, OR52D1, OR52H1, OR52N4, OR56B1, OR9A2, ORC4, ORMDL2, OS9, P4HB, PACRGL, PACSIN2, PAF1, PAN3, PAQR8, PARK7, PARP11, PATJ, PAXBP1, PBDC1, PBLD, PCBD1, PCBP1, PCGF3, PCMT1, PCTP, PDE3B, PDE5A, PDE6C, PDE7B, PDIA3, PDK1, PDXK, PDZK1, PEA15, PELO, PEPD, PFDN2, PFDN5, PFKL, PFN1, PGAM1, PGD, PGK1, PGLS, PGP, PHC2, PHC3, PHF3, PHF5A, PHIP, PHLPP1, PHTF1, PIAS2, PIBF1, PIGL, PIK3R1, PIP, PKM, PKN2, PLAGL2, PLAT, PLB1, PLBD2, PLCB3, PLD3, PLEKHG4B, PLEKHG6, PLEKHJ1, PLEKHM2, PLOD1, PLOD3, PLPBP, PMVK, PNISR, PNPLA6, PNPO, POF1B, POLB, POLDIP3, POLE4, POLR2E, POLR2F, POLR2G, POLR2J, POLR2L, POMP, POP4, POP7, PPA1, PPDPF, PPIB, PPIF, PPIH, PPIL1, PPM1A, PPM1G, PPM1K, PPM1M, PPP1CA, PPP1R7, PPP2R3A, PPP4C, PPT1, PRADC1, PRDX4, PRDX5, PREB, PRELID1, PRH2, PRICKLE1, PRKACA, PRKAG1, PRKCD, PRPF40B, PRR4, PSIP1, PSMA5, PSMA7, PSMB1, PSMB5, PSMB6, PSMB7, PSMC3, PSMC4, PSMD1, PSMD4, PSMD8, PSME4, PTAFR, PTBP2, PTCH1, PTPA, PTPN18, PTPN4, PTPN6, PUDP, PUF60, PUSL1, PYCARD, PYGB, PYM1, QNG1, QSOX1, RAB1B, RAB25, RAB31, RAB35, RAB5C, RAB5IF, RAB7A, RABEP1, RABGGTA, RAC2, RAD23A, RALB, RALGAPA1, RAN, RANBP3L, RANGAP1, RAPGEF6, RASGRF2, RASGRP1, RASGRP4, RASL11A, RASSF4, RB1CC1, RBM28, RBM42, RBM44, RBP1, RBP2, RBP4, RCOR3, RDH16, RELCH, REPS1, REV3L, RFFL, RFX3, RFXANK, RGPD3, RGS13, RGS19, RHOA, RHOG, RICTOR, RIF1, RLF, RNASE2, RNASEH2A, RNASEH2B, RNF113A, RNF135, RNF181, RNH1, RNMT, RNPEP, RNPEPL1, ROGDI, ROMO1, RORA, RPA2, RPAIN, RPL26L1, RPLP1, RPN1, RPP25L, RPS6KA1, RPS6KB1, RRAGA, RRBP1, RRP1, RRP36, RSF1, RTCB, RTF2, RTKN2, RUNX1, RUSC1, S100A11, SAC3D1, SAMHD1, SAMM50, SAT1, SATB1, SCAI, SCAPER, SCIMP, SCMH1, SCNM1, SCO2, SCPEP1, SCT, SCYL3, SDF2, SDF2L1, SDF4, SDHB, SEC23B, SEC61B, SEL1L2, SELE, SELENOS, SELENOW, SELPLG, SEMA6A, SEMA6B, SENP5, SENP7, SEPHS2, SERAC1, SERF2, SERINC5, SERPIND1, SERTAD3, SETD5, SETMAR, SF3B4, SF3B5, SFXN3, SGIP1, SGMS2, SGSM1, SH3BGRL3, SH3RF1, SH3YL1, SHD, SHF, SHISA5, SHKBP1, SIGLEC11, SIGLEC16, SIGLEC7, SIGMAR1, SIRT2, SIRT6, SLA, SLC10A3, SLC11A1, SLC12A2, SLC14A1, SLC16A4, SLC23A1, SLC24A4, SLC25A1, SLC25A2, SLC25A3, SLC27A4, SLC29A1, SLC35A3, SLC35C1, SLC35E4, SLC35F5, SLC35G2, SLC37A2, SLC38A10, SLC38A11, SLC39A1, SLC3A2, SLC43A3, SLC4A7, SLC52A2, SLC60A1, SLC61A1, SLC66A1, SLCO5A1, SLIRP, SMAD1, SMAD4, SMCO4, SMDT1, SMG6, SMIM12, SMIM29, SMO, SMURF2, SNAPC2, SNAPIN, SNRNP25, SNRPB, SNRPC, SNRPD2, SNRPG, SNU13, SNX17, SNX3, SNX8, SORCS2, SORCS3, SORL1, SORT1, SPAG9, SPDYA, SPDYE5, SPI1, SPIN2A, SPOCK1, SPRYD3, SQOR, SREK1, SRGN, SRM, SRP14, SRSF12, SS18L2, SSBP2, SSNA1, SSR2, SSR4, STAC3, STAG1, STAG3, STAMBPL1, STARD8, STIP1, STK32C, STRBP, STS, STUB1, STX10, STX17, STXBP2, STXBP4, STYXL1, SUCLG1, SUCLG2, SUGT1, SUMO3, SUMO4, SURF4, SYCP2L, SYNE2, SYNGR2, SYTL2, SZRD1, TACO1, TADA3, TAF10, TAF12, TAGLN2, TALDO1, TAMM41, TAPT1, TARS3, TAS2R3, TAS2R4, TASP1, TBC1D10B, TBC1D19, TBC1D2, TBC1D32, TBCB, TCERG1, TCN2, TDRD3, TECR, TEDC1, TERF1, TESC, TEX10, TEX264, TEX9, TGIF2, THAP11, THAP4, THOC1, THUMPD2, TIA1, TICAM1, TIGIT, TIMM8B, TIMMDC1, TIPE2, TLK2, TM9SF4, TMBIM1, TMBIM6, TMED9, TMEM11, TMEM115, TMEM127, TMEM139, TMEM147, TMEM14C, TMEM214, TMEM230, TMEM258, TMEM263, TMEM41B, TMEM43, TMEM50A, TMEM60, TMEM9B, TMIGD2, TMT1B, TMTC4, TMUB1, TNFSF13, TNFSF13B, TNKS, TNNI2, TNRC6B, TNRC6C, TOLLIP, TOMM40, TOMM40L, TOP2B, TOR1A, TOR2A, TOR3A, TP53BP1, TPD52L2, TPH1, TPI1, TPM3, TPMT, TPP2, TPPP3, TPRN, TRAF7, TRAPPC1, TRAPPC3, TRAT1, TRDMT1, TRIB1, TRMT112, TRMT13, TSPO, TSPOAP1, TSR3, TSSK3, TST, TTBK2, TTC14, TTC19, TTC21A, TTC38, TTLL12, TTR, TTYH3, TUBA1B, TUBA1C, TUFM, TUT4, TXN2, TXNDC12, TXNDC17, TXNDC2, TYMP, TYROBP, UBC, UBE2L3, UBE2M, UBE2Q1, UBL4A, UBN2, UBR5, UBTD1, UCP1, UGT2B10, UHRF2, ULK4, UNC93B1, UNKL, UPF1, UQCC4, UQCR10, UQCR11, UQCRC1, UQCRFS1, UQCRH, UQCRQ, USB1, USP24, USP30, USP34, UTF1, UTP3, UTRN, VAMP3, VAMP8, VANGL2, VASH2, VASP, VDR, VENTX, VKORC1, VPS13C, VPS25, VPS37C, VSIR, WARS1, WAS, WDPCP, WDR33, WDR48, WDR73, WDR83OS, WRN, WSB2, WWC3, XPA, XRN1, XYLT1, YBX1, YIF1A, YIF1B, YIPF3, YKT6, YLPM1, YPEL1, YTHDC1, YTHDC2, YWHAH, ZBTB20, ZBTB25, ZBTB26, ZBTB47, ZBTB7A, ZBTB7B, ZC3H12B, ZCCHC17, ZDHHC12, ZDHHC17, ZDHHC5, ZDHHC7, ZFC3H1, ZFP14, ZFP30, ZMAT1, ZMAT5, ZMYM2, ZNF14, ZNF141, ZNF154, ZNF235, ZNF236, ZNF280C, ZNF280D, ZNF296, ZNF326, ZNF385A, ZNF397, ZNF439, ZNF445, ZNF483, ZNF491, ZNF503, ZNF506, ZNF524, ZNF528, ZNF549, ZNF606, ZNF618, ZNF622, ZNF644, ZNF66, ZNF668, ZNF704, ZNF721, ZNF750, ZNF780B, ZNF83, ZNF852, ZNF91, ZNRF1, ZRANB2, ZYX
Column: 12672_2025_3778_MOESM2_ESM.xlsx-Sheet1-Genes

Paper: PMC12552209
